Paper: PMC5031328
Gene lists read by software from the paper's tables and supplementary files (Rummagene). Names were converted to human gene symbols, whatever the organism studied; row order is not kept.

Column: 13062_2016_151_MOESM1_ESM.xls-Sheet4-Unnamed_1
Genes (34): APBA3 CARD11 CARD14 CYTIP DEPTOR DLG1 DVL2 FRMPD2 GIPC3 GRID2IP GRIP1 HTRA2 IL16 LDB3 LIMK1 LIMK2 MAGIX MAST1 MPDZ NHERF1 PATJ PDZD11 PDZRN4 PREX1 PSMD9 PTPN13 RAPGEF6 SDCBP2 SIPA1L1 STXBP4 TIAM2 TJP1 TJP2 USH1C
